Paper: PMC11840739
Source: Rummagene, which extracts columns of genes from supplementary tables. Genes are given as human symbols even where the study used another organism, and not in the table's order.

Column: thnov15p2597s1.pdf-8-Target_symbol
Genes (26): ADH1B, APH1B, CCNA2, CCNB3, CCNH, CCNT1, CDK6, CFD, CHEK1, CHIA, CTSS, EPHX2, GSK3A, IL2, MKNK2, NTRK1, PDE4A, PPIA, PSEN2, QPCT, RPS6KB1, SCP2, SLC2A1, TRPV1, VDR, WEE1

Column: thnov15p2597s1.pdf-8-Unnamed_0
Genes (26): ACHE, ADH1C, AQP1, BACE1, BLM, CCKBR, CDK1, CDK2, CSNK1D, ERBB2, FKBP1A, GRK2, IDH1, IDO1, KCNJ3, LIMK2, MAOB, MDM2, MMP9, NOS2, NR3C2, PDE3B, PDE4B, PSENEN, QPCTL, TNKS2

Column: thnov15p2597s1.pdf-8-Unnamed_1
Genes (25): ADH7, AVPR2, CCNB1, FPR1, FPR2, GPR119, GRM4, GRPR, HCRTR2, ITGAV, KCNJ4, KCNJ5, MAP3K8, MAPK1, MAPKAPK2, MMP1, NAMPT, NCSTN, PDE4D, PIK3CD, PTAFR, PTPN1, PYGL, SLC29A1, TERT

Column: thnov15p2597s1.pdf-8-Unnamed_2
Genes (25): ADH1A, ADH5, ADH6, ADORA3, AGTR1, APH1A, AVPR1A, BAD, CALCRL, CCNB2, CNR1, CYP26A1, F2, HCRTR1, ITGB3, MAOA, MMP2, PDE4C, PDE5A, PRKACA, PYGM, STK17B, TAAR1, TACR3, TOP2A

Column: thnov15p2597s1.pdf-8-Unnamed_3
Genes (24): ADAMTS5, ADH4, AKR1C4, AKT1, ALOX5, AURKB, BDKRB1, CCNE1, CDK7, CDK9, CPT1A, CYP19A1, FLT1, GCK, GSK3B, HIF1A, ITK, MAPK11, PDE3A, PSEN1, PTGES, SLC2A3, TRPM8, TTK

Column: thnov15p2597s1.pdf-9-Target_symbol
Genes (7): EGFR, FGF19, FGF4, FGF8, FGFR2, PF4, SERPINC1

Column: thnov15p2597s1.pdf-9-Unnamed_0
Genes (8): F10, F2, FGF1, FGF7, FGFBP1, FGFR1, HGF, PTN

Column: thnov15p2597s1.pdf-9-Unnamed_1
Genes (6): F10, FGF1, HBEGF, KLB, PTN, SELP

Column: thnov15p2597s1.pdf-9-Unnamed_2
Genes (6): ALOX12B, FGF2, FGF7, FGFR2, FGFR4, SERPINC1

Column: thnov15p2597s1.pdf-10-Target_symbol
Genes (7): ACVR1, ACVR1C, ACVR2A, BMPER, INHBB, NODAL, TGFBR1

Column: thnov15p2597s1.pdf-10-Unnamed_0
Genes (6): ACVR1B, ACVR1C, ACVRL1, FST, IGSF1, INHBA

Column: thnov15p2597s1.pdf-10-Unnamed_1
Genes (5): ACVR2B, BMPR1A, INHA, INHBA, SMAD3

Column: thnov15p2597s1.pdf-10-Unnamed_2
Genes (5): ACVR1B, ACVR2A, LOC102723407, TGFB3, TGFBR1

Column: thnov15p2597s1.pdf-11-Target_symbol
Genes (13): ACVR1B, ACVR2A, BGLAP, CD34, CHRD, CTNNB1, GDNF, LEF1, NBL1, SMAD4, SOX9, SPP1, TBX6

Column: thnov15p2597s1.pdf-11-Unnamed_0
Genes (13): ACVR2B, CCN2, FGF13, FGF4, FST, FSTL1, HJV, MGP, NEO1, NOG, RGMB, SMAD2, TWSG1

Column: thnov15p2597s1.pdf-11-Unnamed_1
Genes (13): BGN, BMP7, BMPER, BMPR1A, DLX5, FGF18, FGF7, MSX1, NANOG, SOX17, SOX2, TBXT, TGFBR1

Column: thnov15p2597s1.pdf-11-Unnamed_2
Genes (13): ACVR1C, ACVRL1, BMP2, BMPR2, DKK1, GREM2, MSX2, POU5F1, SMAD9, SOST, SOSTDC1, WFIKKN1, WNT3A

Column: thnov15p2597s1.pdf-11-Unnamed_3
Genes (12): BMP6, BMPR1B, FBN1, FGF2, FGF9, FN1, FOXF1, GATA4, PAX9, PITX2, SMAD5, SMAD6

Column: thnov15p2597s1.pdf-11-Unnamed_4
Genes (12): ACVR1, AMHR2, BARX1, DLX2, FGF10, FGF8, GREM1, NKX2-5, PRDM14, RUNX2, SHH, TGFBR3

Column: thnov15p2597s1.pdf-12-Target_symbol
Genes (11): CDH2, EPHA2, ERBB2, ERBB3, FGF19, FGFR3, FLT3, FLT4, GRB2, HSPG2, MET

Column: thnov15p2597s1.pdf-12-Unnamed_0
Genes (11): BDNF, DHH, FGFBP1, FGFR1, FN1, GATA4, IGF1R, MICU3, SHH, SOX9, TGFB1

Column: thnov15p2597s1.pdf-12-Unnamed_1
Genes (11): ALB, CD44, DCN, FGF20, FGFR2, FGFRL1, INSR, KIT, KLB, NGFR, TNFRSF12A

Column: thnov15p2597s1.pdf-12-Unnamed_2
Genes (11): BMP4, FGFR4, FLT1, HDGF, KDR, MICU2, NOG, NTRK2, PDGFRB, TEK, TNFSF12

Column: thnov15p2597s1.pdf-12-Unnamed_3
Genes (11): EGFR, ERBB4, FRS2, GPC1, HGF, IL6, INS, KL, NRP1, PECAM1, SDC1

Column: thnov15p2597s1.pdf-12-Unnamed_4
Genes (11): BMP2, CSF1R, CXCL8, EGF, FGF23, IGF1, KRAS, MAPK3, NTRK1, PDGFRA, SRY

Column: thnov15p2597s1.pdf-13-Target_symbol
Genes (24): ADH1A, ALOX12B, BACE1, BDKRB1, BMPR1A, BMPR2, CCNB3, CCNE1, CTSS, ERBB2, FGFR1, FGFR2, FPR1, LIMK2, MAPK1, MAPKAPK2, MMP9, NODAL, PDE4C, PSEN1, PYGM, QPCT, SCP2, TOP2A

Column: thnov15p2597s1.pdf-13-Unnamed_0
Genes (24): ACVR1C, ACVR2A, ADH4, AGTR1, ALOX5, APH1B, AQP1, BMPR1B, CALCRL, CDK1, CSNK1D, CYP19A1, EPHX2, FGF7, FKBP1A, GCK, IGSF1, MAOA, MMP1, NAMPT, PF4, PIK3CD, RPS6KB1, SLC29A1

Column: thnov15p2597s1.pdf-13-Unnamed_1
Genes (25): ACVR1B, ADH1B, ADORA3, BMP7, CCNB1, FST, HGF, HIF1A, IDO1, KCNJ5, KLB, MAP3K8, MAPK1, MDM2, MKNK2, MMP2, PDE3A, PDE5A, PRKACA, PSEN2, PTPN1, QPCTL, SMAD3, TRPV1, TTK

Column: thnov15p2597s1.pdf-13-Unnamed_2
Genes (25): ADH1C, ADH5, AKT1, BMP2, CCNB2, CHEK1, CYP26A1, EGFR, FGF4, FLT1, FSTL3, GPR119, GRPR, HCRTR2, IL2, INHBA, LOC102723407, NOS2, NTRK1, PSENEN, PTGES, SERPINC1, SLC2A3, TACR3, TNKS2

Column: thnov15p2597s1.pdf-13-Unnamed_3
Genes (25): ADH7, AKR1C4, BLM, BMP6, CCNA2, CDK6, CDK9, CFD, CPT1A, F10, F2, GSK3B, HCRTR1, IDH1, INHBB, ITGAV, NCSTN, PDE3B, PPIA, PTN, SERPINC1, SMAD2, TAAR1, TERT, TGFBR1

Column: thnov15p2597s1.pdf-13-Unnamed_4
Genes (25): ACVR2B, ADAMTS5, ADH6, APH1A, BAD, BMPER, CCKBR, CCNT1, CDK2, CDK7, CHIA, FPR2, GREM1, GRK2, GSK3A, HBEGF, INHA, ITGB3, MAOB, PDE4A, PTAFR, PYGL, SELP, SERPIND1, TRPM8

Column: thnov15p2597s1.pdf-14-GATA4
Genes (22): AURKB, AVPR2, BGLAP, CNR1, DLX2, DLX5, FGF10, FGF18, FGFRL1, GRM4, HDGF, INS, KDR, MAPK11, MET, NGFR, PDE4B, SDC1, SMAD4, SOX2, TBXT, VDR

Column: thnov15p2597s1.pdf-14-SHH
Genes (21): AVPR1A, CSF1R, CXCL8, FGF23, FSTL1, GREM2, IGF1R, IL6, ITK, MSX2, NR3C2, NTRK2, PDE4D, POU5F1, SLC2A1, SOST, SOX9, STK17B, TWSG1, WEE1, WFIKKN1

Column: thnov15p2597s1.pdf-14-NBL1
Genes (21): ALB, BGN, CD34, CD44, ERBB3, FBN1, FGF9, FLT3, FLT4, GDNF, GPC1, HSPG2, INSR, KIT, KRAS, LEF1, MGP, NANOG, PAX9, SOX17, TBX6

Column: thnov15p2597s1.pdf-14-HJV
Genes (21): AMHR2, BARX1, BMP4, CCN2, DCN, DHH, DKK1, FGF20, FGFR3, IGF1, MICU3, NEO1, NKX2-5, PDGFRA, PDGFRB, PECAM1, RGMB, SMAD6, SOSTDC1, TEK, WNT3A

Column: thnov15p2597s1.pdf-14-MSX1
Genes (21): ACVR1, BCL2L12, CCNH, CHRD, CTNNB1, FGF2, FGF8, FGFR4, FN1, FRS2, GRB2, KCNJ3, KL, MAPK3, NRP1, PITX2, SMAD5, SPP1, TGFB3, TNFRSF12A, TNFSF12

Column: thnov15p2597s1.pdf-14-FOXF1
Genes (20): ACHE, ACVRL1, BDNF, CDH2, EGF, EPHA2, ERBB4, FGF1, FGF13, FGF19, FGFBP1, KCNJ4, MICU2, NOG, PRDM14, RUNX2, SMAD9, SRY, TGFB1, TGFBR3

Column: thnov15p2597s1.pdf-15-ERBB4
Genes (24): ACVR1C, ACVRL1, AMHR2, BARX1, BMPER, CCNA2, CTSS, DLX5, F2, FBN1, FLT3, FLT4, FOXF1, GREM2, IDO1, MGP, NODAL, PF4, PITX2, PRDM14, SERPINC1, SERPIND1, SMAD6, SMAD9
